Gene lists read by software from the paper's tables and supplementary files (Rummagene). Names were converted to human gene symbols, whatever the organism studied; row order is not kept.

Genes (2320): MAPK8IP1, ZNF483, IKZF3, SSX2IP, TOMM7, C21orf91, CYTH3, OPA3, CCDC82, ZNF514, PLA2G2C, BMERB1, ZNF791, LAPTM4B, PIK3CA, TAF5L, UBE2O, AQP3, PLAG1, BRWD1, MITD1, ABHD17B, IVNS1ABP, ZNF568, ASB3, MIGA1, PIGV, MAGEH1, COCH, BIRC3, PCNA, RASA2, ZNF91, ATP5IF1, ATP2B4, LMO7, GOLGA8A, WHAMM, DGKA, TCP11L2, TBCCD1, PARD6B, PRDM2, HMGB2, MEAK7, ZNF790, ZHX2, NUSAP1, UQCC1, HACE1, BHLHE40, ACO1, HSPH1, PRORP, ARRDC3, ABHD3, MCL1, PBX4, VIL1, VPS33B, OSBPL10, SV2A, RPS4X, GPATCH1, RNF25, ZNF441, KIF21A, TRABD2A, BTG3, ZNF148, ZFAT, FXR2, MMD, OAZ3, MAF, ASIC3, UBR1, LSP1, INTS2, MAN2A1, MDK, HAUS5, JADE2, SECISBP2L, TGFBR3, ZNF10, TAF4, UBR2, GFI1, CYB561, SDCBP2, C9orf40, MTX3, PRDM15, ZNF416, TTC9C, ENC1, HSPD1, TCTN3, RIC8B, CHMP7, AGPAT4, KNL1, LMTK2, OMG, IPPK, CERS4, SMG1, CASZ1, KLF2, FAM120B, SERF1A, SRGN, BBS5, PRKCQ, CCR7, LITAF, ATP10A, ORC5, RRAS2, ETAA1, SMC2, CD27, LRRC37A3, NCK2, TRMT44, H2AC21, CEP295, IFT38, PNMA3, RALGPS1, RHBDL1, ARHGEF5, CD200, ZNF324B, ATAD2, TMEM62, UGCG, TBC1D4, MX1, ZNF792, BCDIN3D, MED26, ZMAT3, SLC25A44, SRGAP1, ZNF37A, CACNB3, H2BC15, PARP15, FCHSD1, OTUD3, CYP2R1, PAAF1, H4C16, ZNF331, ARID5B, ATP8B3, RESF1, CYB5D2, KIF20B, ANKRD37, SLC2A3, RGS9, TECPR2, RPS5, IPO13, NXPE3, LYAR, CHIC1, TNFRSF25, RNF19A, TYW1B, CAPN5, CCL28, ZNF543, KDM6A, LIMA1, SH2D3A, FAM229B, MICAL3, ZNF841, ADAM19, YAE1, ZNF626, PLXNA4, NME4, CSNK1G3, BTLA, ARID4B, CEP43, USP6, SCFD2, EEF1A2, PRR5, BTG2, DENND4A, SIPA1, TP53INP1, CHTF18, ZSCAN25, SLC24A1, CCDC93, UBXN2B, SLC35A3, ZNF606, GOPC, SOCS1, KNOP1, YTHDC2, ZNF417, FUT8, SLC12A2, ZNF432, STAM, CHD8, PLEKHH2, RSPH4A, TPM4, VPS54, DBT, RAB5IF, ERCC6, CDC14A, CENATAC, NFKBIZ, TNNT3, PCNT, TMEM245, PPP1R3D, FABP5, GEMIN5, THOC1, SREK1, CCND2, OXSM, PKM, SLFN5, WBP2NL, GOLGA6L4, GPR18, AMY2B, ZNFX1, NUCLEOLIN, VAMP1, OXNAD1, HROB, RASA3, AMIGO2, TRA2A, TMSB4X, IL23A, KLHL9, FASN, UROD, FAM222B, MTERF2, DUSP2, JADE1, RBAK, ACVR2A, KANSL3, PLEKHN1, SESN3, FOXP3, IL11RA, LAG3, CEP95, TAF5, SEC61A2, PI16, PKD1, PCNX2, DUSP16, LMOD3, TNFRSF18, AK5, INPP5E, HEATR1, CD226, MCM2, MAP10, ZBTB32, RGS16, H1-10, USP45, ZNF582, PLEKHG1, ZNF783, ZNF528, PRR22, POLR3A, ATF7IP2, RBM26, TUBA4A, CLASP1, UBALD1, ZFP36L2, ZFP90, TAGAP, OGT, B3GLCT, NOL8, ORC2, LRRC2, GIN1, ELP1, KDM5A, KCNN4, LPIN2, SRRT, SAMD10, DHX36, NFKBIA, NIPA1, ANKRD11, ZCCHC8, GSPT1, PRKCZ, SYNE1, GDPD1, EIF5B, RFX3, RHAG, ATP1A3, HAUS3, ECHDC2, STARD4, ZFAND4, KCNAB3, F2R, H2AX, ARL15, TEX12, LSS, HPS4, ATAD3B, SENP2, PKNOX1, ZNF354C, PTCD3, PTPN7, CDKN3, SPDYA, DNAJA4, BBS4, EVA1C, RNF212, AP3M2, SAMD3, CCL5, ZC3H12A, ANKRD16, S100PBP, KCNA3, POT1, CNNM4, KAT6B, ANKS3, ZNF276, SLC35D1, MRPL38, CROCC, ZNF41, ZBTB10, APOBEC3H, POMT1, ZNF436, TBC1D31, EMP3, ANKRD46, RAD9A, ZNF142, CEP120, MT1X, MOCS3, WWP1, TEX29, FKRP, PFN2, PEX3, CSRNP2, SYTL3, ST3GAL3, TNFAIP1, NASP, SMCHD1, DISP2, CLEC2B, ZNF821, ITFG2, BDP1, ZNF578, C2CD2L, HDAC4, PLK2, MED17, OTUD6B, PRDX1, FAM13A, NOP2, ANKAR, PLTP, SC5D, NDUFAF7, GAPDH, ELL2, LDHB, GNG2, PUS7L, L2HGDH, DROSHA, RUNX3, LMBRD2, CYP3A5, BUB1, ACTR5, ITM2C, NCOR2, GOLGA6L9, ABCC4, SERAC1, H4C3, TTPAL, CMAS, ZNF506, FANCI, PPP1R14B, ZBTB38, RNF125, ABCD2, ALOX5AP, PAG1, MDN1, ZNF449, JPT1, NSUN4, IFT80, PAK4, ABCG1, ST8SIA1, CDKN2B, JUNB, UTP20, CARMIL2, IKBKB, IL12RB1, DDIT4, TYW2, HEMK1, CHEK1, TRAF4, GDPD5, TCEANC, BOD1L1, SLC39A14, PGAP1, COG6, INPP5A, HNRNPAB, GPR65, SRSF8, MED31, CD84, CUL9, DDX3X, DCLRE1A, ZBP1, BATF, USP13, ANO8, STAG3, ZBED4, MREG, KCNRG, PRRT3, P2RX5, VSTM4, PEX6, H2BC21, TBC1D32, CORO2A, RANBP2, ISG15, CD200R1, MACC1, ZNF778, NUP35, ERCC5, ANO9, CCDC142, MON1A, TKTL1, ADAMTS6, ARPC5L, CEP164, DDX21, RETSAT, ID3, FBXL18, MAP2K4, F5, TMEM67, HBB, SGSM1, EFNA4, HOXB7, STPG1, CHMP1B, HSP90AA1, MLF1, ERN1, RADX, FTH1, PHTF2, TBCE, NCDN, ITIH4, CDCA7, ZNF644, ZNF343, GXYLT1, KHDC1, C2orf42, NCBP1, TSLIG3B, FAM177A1, FBXO32, KLC4, ELAPOR1, ZNF236, SEL1L, CRTC2, TNRC6B, TCAF1, HSF5, ACTR3B, SLC40A1, VPS9D1, HAGH, RNF207, STARD10, MEN1, TMEM135, ZNF829, FUS, NKG7, IL21R, NMT2, SYTL2, CIT, MX2, YY2, SLF1, TRAPPC2, ZNF786, TIPARP, TMF1, WDR5B, HS3ST3B1, TNFSF8, CMTR2, NLRC3, UBE2H, HOXB2, TTC39B, RIMS3, ODF2L, ZNF891, SH3BGRL3, KYAT1, FBXW9, CALR, WDR62, NUCB2, ZCCHC14, HELZ, SBK1, SEC61B, TULP4, ASF1B, AKTIP, TRMT13, NSD2, SSR4, UBASH3A, RAPGEF6, SAT1, FITM2, PGBD4, CCR4, BPTF, ISYNA1, AFDN, VARS2, SLC25A34, TESPA1, CORO1B, ZNF264, CASTOR1, TRIM14, SNURF, FAM120C, FBXO38, ATAD5, ZFP64, MDC1, CATSPER2, ZNF513, CSTF2, GMCL1, SERTAD1, KIAA0319L, NCOA7, SAXO6, ZNF500, RINT1, KIF18A, ITM2A, PCYOX1, SKIC3, RND1, DFFB, CEP162, MYO1G, PPME1, ABLIM1, ZNF699, STAMBPL1, ZRANB2, VPS13A, PELI1, GZMA, KCTD13, HEATR9, LY6E, TMTC3, OFD1, CDK17, EFR3A, ZNF420, ZNF107, TUT4, CENPK, EXOG, MANEA, FLCN, MYL12A, STOM, WDR89, HNRNPA1L2, POLR3E, NEK2, MINDY2, LMAN1, FYN, PHF3, TIGIT, UPP1, CDHR3, SPCS2, ZNF517, RNF157, CCT6A, CHI3L2, BICD1, MEX3C, GPR82, CXCR3, LRCH3, GCN1, SRSF7, DHX33, HELB, MTR, DNAJC27, ZNF654, PEX12, IRF2BP2, RNMT, SMIM8, KIF3A, FKBP11, TSPAN5, SERPINE2, TP53BP1, PPM1K, SRPK1, SLC38A1, KCNJ14, PLEKHA2, ABCA5, BCL2L15, PDE1B, SP140, CHCHD10, ZNF597, HSPB1, ZNF446, INTS6, RIMS2, CCBE1, AOC2, ZNF827, MT1E, PGGHG, ATRX, MMUT, RGCC, LRBA, LRRC37A, ZNF880, ARFGEF1, YBX1, MT-ND4L, UNKL, RPAP2, AP4B1, ZNF71, TRIM73, SKIC2, ITGAV, DHFR2, ANKMY1, FAAP24, NR1D1, NOC3L, S100A6, TUBGCP4, SLC16A1, TBC1D19, ITPRIPL1, OBI1, TENT5C, EPHB6, ACP6, ZNF155, KLHDC4, NT5DC3, MIB1, DDX59, BNIP3, H2AC8, TCAF2, SLC7A6, DYNLT2, OAZ1, DND1, ZFC3H1, CROT, ZNF182, USP37, RXRB, CORO7, ZNF888, TRIM46, TUFT1, OCLN, AP1G1, WNK1, BCAS3, PAN2, NPIPB15, FBXO21, WDR7, L1TD1, PCNX1, NBPF15, TMEM201, RASGRP1, RAD51B, SAMSN1, CEP152, NEMP2, EEF2K, TUBD1, SUSD4, CD2, CCNA2, DGKE, WDR47, ZNF16, DOCK10, SLC30A6, PPP2R5D, FIGNL1, DBF4, IL4R, SGTB, ARHGAP11A, MPV17L, GIMAP5, MVK, HCRT, FBXL17, PCNX3, ESR2, H1-3, GSDMB, QTMAN, ZNF410, ZNF222, SHCBP1, ARHGAP25, CD81, HARBI1, DNAJB14, DOP1A, ORC6, SLC25A17, TNFRSF13C, DDX17, DCP1B, OR2A25, KPNA5, FLNA, ZNF335, ZNF583, CASD1, ZNF260, UBE2S, H2AZ1, PMAIP1, BPGM, C6orf132, TRAT1, LDHA, PARD6G, CLU, ZNF587B, KDM6B, H1-2, MMS22L, L3MBTL1, KBTBD6, MISO1, DCBLD1, ACADSB, SNX25, SH3BP5L, CCDC120, DNAJC9, RGMB, AHI1, EXD2, KRABD5, PHLPP2, RNF215, RICTOR, MADD, PRC1, BICDL1, PLXNA3, GPR68, UBXN8, FBLIM1, NRDE2, GOLGA2, CD109, ZNF133, TTC14, TBCEL, DNAJB1, ZNF525, CWF19L2, IGIP, ZNF382, LMNB1, ZNF540, LEPROTL1, ZMYM1, TFDP1, RAB30, SLC16A11, GATC, ZNF141, RPS13, TCHP, H3C10, PRKCA, BACH2, SLC35D4, AKAP5, SLA, HMG20A, ARHGAP11B, HIVEP2, CXCR4, DDX51, CNIH2, DDX11, ZNF507, C17orf67, RASGEF1A, GADD45A, LBR, NCAPH, NOD1, HSF4, RPS10, ABTB3, TRMO, TBKBP1, AMN1, DBN1, MEGF8, MAP3K5, KLHL25, D2HGDH, PPP1R21, WDR36, DDX47, NTNG2, WDR86, CEP97, CCDC61, FYB1, G2E3, LYPLAL1, PITPNC1, ZNF175, WDHD1, GSTM2, SEMA4C, VWDE, CD7, EPB41, CHERP, ARHGAP10, SCML4, EZR, MAP1LC3A, ALKBH8, ALKBH6, MSANTD4, APOA1, HSPA1A, KLHL24, MCOLN2, MORC4, KLHL20, BTN3A1, ZNF83, GPR137B, SMC6, TAF4B, RBBP9, EPHA4, NOP9, RAB39B, CARF, EDARADD, LMBR1L, ATP8A1, PAQR6, TGFB1, ATF3, MMP9, HERC1, IBA57, POU2AF1, CCDC102B, APPL2, SPRY1, N4BP1, PER1, DNAJC16, TBC1D2B, MPHOSPH8, STK17A, SPATA13, PIGL, NDOR1, LRCH1, CUBN, FAM234B, COL6A3, MDM4, NT5M, SLC1A2, DGKH, ZNF230, UBE2T, ZNF558, FZD3, LY9, TMEM156, NELL2, COG1, ABCB10, ASH1L, GADD45G, ACVR2B, INSL3, MT-ND2, PLCG1, HDGFL3, LRRC32, RALGAPA1, RAB29, MFSD8, ZNF429, MSMO1, MORN3, ZNF850, CRYZ, ANAPC4, SLC4A7, P2RY11, POLN, CLCN3, PPP1R16B, RAC3, PPP1R15A, ACTB, SELENOM, MTMR9, LRIG2, GIMAP6, MAN1C1, NCALD, TRANK1, RILPL1, CHD4, OBSCN, ZC3HAV1, MAP4K1, ZNF75A, TPX2, SEC11C, ADAT1, NADK2, SREBF1, P2RY8, CHORDC1, CTDP1, KRCC1, VPS13B, EXOC6B, PMS1, TMEM263, CDKN2A, C11orf71, ZC3H12D, ENO3, SLC35A2, ATP7A, CSNK1D, CCDC141, TMEM79, CD2AP, ZNF782, E4F1, ZNF274, ARL4C, TFRC, CEP290, C1orf50, FANCD2, PLEKHA5, DDIT3, RNF43, TSHZ1, SLC29A3, DNMT3A, ANKRD36B, DGKQ, FAM221A, WDR27, FBLN7, SDR42E2, RGS1, FAM229A, NUP133, CENPW, CD8A, SPNS3, PTPN13, TNFRSF4, PABPC4, CD80, ANKRD6, OTUD7B, TSHZ2, PPP1R13B, ZNF567, TFR2, C19orf73, MFGE8, PEX7, H2AC6, ZNF800, GZMK, FOCAD, SLC67A2, CD3E, MFAP3, FBXO31, SLAMF6, ZNF100, ZNF576, GCLM, LRP2BP, STXBP4, CFAP44, MVD, AVIL, MYDGF, KLHL17, TRIP11, FAM184B, LINS1, ACY3, PLK3, RABEP2, ALG14, TAF1C, CKS2, PLEKHF1, MAP3K2, ZNF765, SLC39A8, CIDEB, LEMD3, JUN, ENO2, MCM3, ZFP30, USP40, COL6A2, SAMD9, APOBEC3G, SMAD4, ZNF80, ETNK2, ARHGAP33, PABPC1, OTULIN, MT1F, CENPL, SWT1, EVI5L, FRMD4B, RPS19, VIM, GPLD1, LZTS3, PABPC1L, PLXDC1, ESS2, HES6, COL18A1, SYT11, ZNF620, HIP1R, TBC1D10A, LRATD2, PRP4K, UCN, USP1, FBF1, ANKRD12, CLK1, EFNA1, FBXO7, ZNF181, IFNLR1, YTHDC1, AGAP9, CKAP2, PLAAT4, DIPK1A, HNRNPU, DAPK2, XPC, DUSP5, CHN1, ATF7IP, VPS53, UBR5, KRIT1, CA5B, MTNAP1, RBM12B, RBM38, IL6ST, LEO1, RAB8B, ZNF254, CHD1, ZCCHC4, ZNF675, PRPF39, CEP126, TMEM191C, PLEKHA1, MBTD1, NRIP3, CD79A, FHL1, GALK2, ST6GAL1, CD96, FLT3LG, TRMT11, SKAP1, SSR3, FYCO1, ABCC10, ZNF224, SUN2, CITED2, ADHFE1, ZNF707, CBR3, PPM1N, RB1CC1, FANCM, SENP3, SPCS1, ITPKB, CRYGS, FCRL3, ANGPT2, WDCP, PRKX, THNSL1, ZNF519, H2AC20, PSMB9, PPT2, MYEF2, TSPAN2, NCAPG2, TSPO, IL4I1, EEF1B2, SLC14A1, PRRC2C, GIMAP4, SLC5A6, FANCA, GARRE1, DLG3, NIPAL3, CFAP184, ANXA1, ZNF484, C11orf96, HELZ2, CRYBG1, PPP2R3B, SHPRH, NF1, ZNF286A, TMEM184C, TLE4, MAP3K4, NUP205, UBOX5, HMBS, CARNS1, LNX1, CHPF, SLC41A1, TP53I13, ITPR3, HLA-G, TRAK2, ACAD8, RIPK1, SMYD4, WDR55, ZC3H8, CNOT2, CPNE7, TPH1, DNAJB2, CEP44, AGER, FBXL8, GBP3, GLCCI1, KLHL6, PAM, CADM1, RANBP10, KLF12, USP20, DTX2, SPTAN1, PPP2R2B, ZNF584, MAP2K6, PRDM8, CNPY4, RBM5, TMPRSS13, BEX3, NUDT4, SH3D19, STIM2, GOLGA4, ZNF225, CRIP2, RTL10, ERP27, ZNF268, TTN, IDUA, FNBP1L, NR4A2, TMEM273, ZNF831, HCN2, GALNT5, ANP32B, IFITM1, SLC35G1, HERC5, NKTR, CD70, DOK2, TLE2, BLTP1, MXD4, ADGRL1, ZNF468, SIRPG, GADD45B, HNRNPH1, LAX1, AGAP4, INPP4B, ZNF550, GPD1L, DCAF4L1, NFKB2, KNTC1, KCTD11, GMNN, SPTBN1, TPRG1, CCDC7, PHLDB1, DDX24, PIK3C2B, CAPS, FADS3, AMMECR1L, SLC6A16, CHD7, GCC2, ZNF184, ABHD17A, AKNA, CENPF, ZNF383, ANKRD36, ZNF771, WHRN, CNOT6L, PLIN2, C1QTNF12, RPL10A, PRDX2, MYC, NDUFAF5, PDE3B, ANKMY2, TMEM204, ZNF544, NUF2, ITK, CCDC157, MOV10, IRS2, PDP1, MTBP, TUBG2, KIF16B, ZNF180, ZBTB20, ATP2A3, PHLDA1, PIBF1, INTS6L, ITGB1, SUMO4, PTPN22, FBXW4, RAB11FIP3, FANCB, USP18, ATP5MGL, KIF23, HPGD, CFAP20, NPC1, SLC16A10, MYH11, HABP4, DLG5, CPNE2, ZNF419, DMTF1, HINT1, ZNF724, SNX13, KIF21B, GINS4, CES1, IRAK2, ZC2HC1A, MT-ND5, SLIRP, IL2RG, TCEANC2, KLRG1, ZSCAN30, GPC2, NUGGC, DCAF4, NFATC2, ELAPOR2, TRAF3, TRIM52, SATB1, TAS2R14, USP36, HARS2, FOXP1, ZNF345, KRT7, SLC39A10, GORAB, RANBP1, ZNF573, CYP51A1, SEC31B, FXYD1, SRCAP, ZNF570, CEP128, NPDC1, SMARCAL1, POLH, FAM217B, RIF1, HEATR5A, GALNT11, ZNF619, NCAPH2, NDFIP2, MFSD6, BRD8, TNFAIP3, TCF7, TBCK, PLK4, NLRC5, GTF3C1, BCLAF3, PHIP, ESR1, GABARAPL2, KRI1, MTERF1, SLC4A5, AGAP6, BCAS4, H2BC9, H2BC18, H2BC5, SLC4A8, PARP12, MT1G, C13orf46, PDE6A, SERINC5, GDAP1, SLX4, CD40LG, HCST, TMSB15B, RPS6KB1, TNF, IFIT1, HMGN2, MACROH2A2, DUSP4, XBP1, CCT6B, TOX, VILL, WBP1, RACGAP1, GINS2, PPP2R5B, NSUN6, SNRNP200, DUT, ETV7, CLHC1, SH3PXD2A, TTC33, CYP27B1, SLC25A20, MPHOSPH9, REM2, MON2, ATXN7L2, WDR35, TRAF1, ATG16L1, TULP3, PLEKHA8, CEMIP2, ZNF398, USP42, LTK, ZNF875, LNX2, NOSIP, LRIG1, BBS10, CCDC102A, PPP1R12A, ZNF549, ABCB9, SETD2, CASP8AP2, PIAS3, ZNF862, RAPGEFL1, RYR1, ZBTB37, SGCB, ZNF839, NIBAN1, CES4A, DZIP3, XKR6, CEP250, PYGM, PRPF38B, CD3G, AJM1, ULBP2, PASK, GPAM, CPOX, GPRASP1, SIRT1, ZBTB41, ZNF101, ZNF680, C10orf88, ANAPC2, ANK3, TMEM161B, TMPO, CFL1, JUND, CTU2, AK1, C1orf56, MLLT11, WRN, ZNF165, DMTN, TUBE1, CST7, TOPORS, NAALADL1, PLPP6, KDM8, ADD3, CBX8, RORA, TEX14, CD82, MISFA, CLEC2D, LPIN1, ICOS, SLC45A4, FLNB, KCTD9, RIC3, FCMR, ZNF678, SPDL1, GZMH, PTCD2, GRAP, PPP2R1B, ERAP2, LTA, HELLS, TUT1, KLF6, MLYCD, SDR42E1, HAPLN3, TMEM131L, ZNF266, CELF2, SMC4, DENND4C, STMN3, ME3, IL7R, DSTN, GLMN, MTRF1, HERPUD1, PTPRM, ATG2A, CEP76, HEMK2, PNMA5, ZSCAN18, STAT4, RAB15, TMEM88, SPSB1, MPZL3, MLLT6, RFESD, GFPT1, CAMK2N1, CCSER2, GVQW3, PLCD1, TTC12, LSM11, DDX20, UBB, PLLP, TMC8, MTRR, KLHL35, FAM169A, MAFF, TRIB2, YES1, MGST3, SKI, LIG1, ZBTB25, SIK1, MYBL1, TRIM66, SYCE1L, TOP2A, ZNF324, RABEP1, CBFA2T2, G3BP1, NPIPA1, GGACT, PBK, KLHL27, TTC22, AGAP2, PTTG1, PIM2, DYNLL1, PMM2, KLC2, TAMALIN, MANSC1, ZNF813, REV3L, SIT1, CBX7, CYFIP2, DDX31, STK39, DOCK9, RPP21, THAP6, PEX1, TYW5, ZDBF2, POP1, DIP2A, CENPE, ZNF490, CASP8, SFMBT1, NRBP2, SLC38A2, GOLGA7B, PGBD1, POLR2J2, UGDH, ATG4D, ASPM, HSPA8, ARL6IP1, PLCL1, TC2N, PAQR3, CLDND1, NPIPB4, PTMS, RNF34, AGL, ERCC6L2, GRK5, OCIAD2, CNOT4, RNASEL, LTBP3, SOCS2, ISG20, TUBB2A, TFDP2, ZNF718, PPP3CC, MAP9, APBB3, IL18R1, CEP131, ZFP82, BLK, CLSPN, ARAP2, ZNF451, OTUD7A, SLC16A6, TRIM35, CD8B, GATA3, SFI1, PDE4D, CCDC14, WEE1, SLC35F2, UTP14C, CALCOCO1, RETREG1, TNNC2, YARS1, CSPP1, CDYL2, CIAO3, PIK3C2A, ARSK, DRC2, UTP25, CCDC85C, HSPE1, MPC2, KLHL3, ZCWPW1, NPM1, ZNF793, CTH, ZNF140, ZNF566, ANKZF1, PDP2, C12orf75, APBB1, GZMM, PDCD1, TUBA1C, CMC4, TAF1A, CENPM, RCCD1, CCDC78, CSKMT, CASS4, CRY1, ACTR3C, BRCA2, NRIP2, CELA1, H2BC11, TNRC6A, ERMN, GCNT4, RBX1, ZNF354B, ZUP1, PIK3R1, LCK, EDA, ZNF486, GNA15, TSC22D3, SZT2, CDPF1, IL2RA, GPM6B, ACE, INTS7, TP53INP2, TMEM86B, TSPAN18, BCL11B, MMAA, KLRC4, GALM, TARS2, MAP3K10, SLC25A4, ZNF461, S100A10, DMPK, LANCL1, USP19, ANKRD28, ITGB7, BCL2, USP46, TRAF3IP3, FBXO22, METTL8, HIVEP1, ZDHHC13, SYCP2, APOBEC3F, HSPA5, EPS8L2, CLDN15, REXO2, RPS27A, LTBP4, TTC39C, RSKR, FBXL16, GPR174, NUP188, SLAIN1, PIK3IP1, MLH3, CPAP, HHAT, GPR183, TENM1, MYO1C, N4BP2, SHISAL2A, THEMIS, CENPU, SOX13, C1QTNF6, LSM14B, GNAO1, PILRB, GRAMD1B, USP34, CABP4, NGRN, UBALD2, TGDS, STXBP5, DPY19L4, DUSP8, PSD, RASAL3, NDC80, PER3, PCSK7, NFKB1, H3-3B, ZEB1, BCL2L14, EZH2, ORMDL3, EIF3C, FAM111B, ZNF682, AURKC, ANKIB1, CD5, GRAP2, MYCBP2, MEGF6, ZCCHC18, RPS12, LIN52, TRIM23, B3GAT2, COQ10A, PPP2R5C, MYH10, KCNK12, ARRDC5, ESCO2, ACAD11, CD28, TNFRSF9, AXIN1, MLLT3, TOGARAM1, CEP89, TAF1, HES4, C11orf98, TSPOAP1, NOL9, PHLDB3, PLCL2, NEMP1, NFS1, SUPT20H, DNAH1, ZNF493, CAPN12, TRIM39, DUSP10, DTHD1, RHEBL1, ARPC1B, NFKBIB, NBPF20, PTGER4, GLB1L2, SYNE2, HEXIM1, RNF213, FCSK, C12orf57, PDZD4, TMEM181, CRTAM, ANKHD1-EIF4EBP3, RASGRF2, ANKRD36C, DSCC1, ATAT1, MT-ND6, DET1, SP140L, APBA2, NUP153, SLFN12L, BTBD9, SLC16A4, ZNF816, NPAT, EFL1, TMEM143, RCAN3, SLC25A30, MDGA1, IFI6, BRD1, RHOH, KDM4A, PXMP4, AKT3, ZFYVE28, EGLN3, H2AC25, SFXN1, MAP3K6, BTG1, CDC42BPG, TRIM32, ZNF43, H1-4, CD6, BARD1, SOCS3, CCR6, VPS11, ZDHHC18, MYO15A, LEF1, NUDT6, FHL2, SHQ1, SACS, GLRX5, STON1, NCKAP1, CD3D, SLA2, DYNC1H1, BYSL, SLC37A1, EIF2AK1, HSPA1L, APPBP2, DYRK2, ZNF93, GOLGA8B, SGSM3, CCDC88C, ACSL6, SCAI, MCAM, TUBB4B, LRSAM1, P2RY10, MRPS24, NUP160, TMEM119, MGAT5, BORA, ZXDA, MXRA7, ANGEL2, KAT2B, SIDT1, C12orf60, TMEM243, SNTA1, TNFAIP8, RTKN2, ZNF407, CCDC77, MCM4, RALGAPB, ATP13A3, NRG4, SARM1, ABCG2, PDE4B, TXN, MCF2L2, PRDM1, CORO6, RUNX1, KLHL11, H2BC3, PIM1, NR4A3, PDCD4, ETS1, CCNF, OSBPL3, GRAMD2B, SIMC1, SPIN3, FLYWCH1, CORO1A, STIMATE, UBE3D, PSME4, CLIC5, IFRD1, MRC2, ERMARD, PPIL2, ST6GALNAC6, BBS2, TBC1D25, IPCEF1, GPHRA, FOXO1, ZNF337, KRTCAP3, GPHN, BBS9, LSG1, MANF, DPP4, C1QTNF3, H2AC15, BCL9L, GPR171, CEP135, COX5A, MAST4, SLC33A1, GPHRB, ESF1, TMIGD2, LDOC1, GPR180, ACTG1, SH2D2A, ARHGAP35, WDR74, ZNF683, INTS9, SAMD12, FGFR1, MAP3K9, RAN, ZDHHC17, GFM2, SERPINB9, C1orf54, SRSF11, LAYN, CEACAM1, USP53, PCNX4, EPN2, ZRANB3, PACRGL, RPS26, SLAMF1, LZTS1, GLS, ZNF527, TRIM60, RGL4, TNRC6C, MXD3, IL1R1, MYO19, TMEM123, CTLA4, B3GALNT2, DHRS1, NT5C3A, FCRL6, PATJ, USP16, GOT1, PIGQ, EML4, PCM1, APOBEC3D, IFFO1, PTGDS, MSI2, SUCO, QSOX2, ZNF280C, PPIB, PRXL2B, ZBTB11, CFAP70, GET4, KPNA2, AGBL3, PIK3C3, FXYD7, PDE7A, IL16, PGM2L1, PLCXD2, PCYOX1L, ATP8B2, TRDMT1, OR4D9, GBP5, RNF115, NAT10, MCM7, SP4, CBX4, DAPP1, PBXIP1, CTC1, BRIP1, TSPYL2, IKZF2, ZNF737, ACAP1, FGD3, SLC7A5, SH2D1A, AMMECR1, AHCTF1, PRDM11, S100P, SMG6, RNF227, ZNF250, OGA, ZNF17, USP11, TSTD2, NME6, COLEC12, ZNF292, TRIM16, ABCF1, APBA3, CLUH, SLC2A1, CD69, CREM, SEC14L2, ZFPM1, MCC, MT2A, TUBGCP5, RAB37, SLC71A1, OPTN, POU6F1, ZNF85, ITGA1, LETM2, LBH, SEMA4F, SPG7, NIPBL, SLC35E1, PCBP4, UPB1, HSD17B7, PITPNM2, PDK1, EDRF1, OR11G2, ZNF14, ADCY4, ALMS1, PRMT7, EXO5, AGFG2, MDM2, SLC51A, ELMO3, CD274, ZBTB49, TVP23C, CFAP418, SOCS4, LXN, SNX9, IER2, CTTN, GPN2, MPZ, LPAR5, FHIP2B, HSD17B1, SORL1, SBF1, TSPAN15, GYPC, NBPF12, OSGEPL1, H2AC11, RHCE, PBLD, PCED1B, ARHGEF7, ADM5, DGCR2, PCOLCE, MED14, DRC9, TUBG1, ZNF571, CCNT1, APOLD1, FAN1, PRKCH, DENND1B, IFNG, CDK6, PRIMPOL, GABARAPL1, CXCR5, SUPV3L1, KIAA0586, GPSM1, ERFE, RAD51AP1, AGGF1, TRPS1, EIF2AK3, SAXO4, TOX2, SLC35E2B, TOP1, TRAF5, GIMAP7, ITGA3, ADTRP, ALS2CL, BEND3, ITGA6, RAB3IP, CXCR6, TMEM14B, EOMES, H1-1, FASTKD1, FBXO44, ABTB2, ZNF510, ZNF738, RTTN, PHF1, GPR155, EFCAB7, RIPOR2, LAPTM5, WDR19, IGFBP4, MYL11, TTC4, RBM14-RBM4, ZNF649, CHAF1B, IRAG2, CCNB2, AKAP9, GNB5, RPL23A, MAL, INTS4, SACM1L, ZNF624, ADAT2, CEP70, CDC25B, TOM1L2, ZNF808, TRIM68, ACTA2, PRUNE1, CSGALNACT1
Column: 41467_2021_21177_MOESM3_ESM.xlsx-Baseline_vs_2w_After_first_Inf-Symbol
Caption: proportion of CD4+ helper and T-regulatory cells (Treg) 2 weeks after first infusion (Fig. **1**)  Supplementary Data 1

Paper: PMC7870932 (part 2 of 3)
